Gene lists read by software from the paper's tables and supplementary files (Rummagene). Names were converted to human gene symbols, whatever the organism studied; row order is not kept.

Genes (11): ATP5PF, F10, F11, F12, F2, F3, F5, F7, F8, F9, MAMLD1
Column: 41591_2022_Article_2159.nxml--ID
Caption: clinicians only use the crude measure of duration of these activities for quantifying disease severity**2**  Suit features from the 8-MW task (F1–F10) and 9-HPT task (F11–F18) used to train the GP regression algorithmF1F2F3F4F5F6F7F8F9F10F11F12F13F14F15F16F17F18

Paper: PMC9873563
